Paper: PMC5006166 (part 5 of 26)
Source: Rummagene, which extracts columns of genes from supplementary tables. Genes are given as human symbols even where the study used another organism, and not in the table's order.

Column: srep32404-s2.csv--gene_6
Caption: Supplementary Information
Genes (2202): AADAC, ABCA1, ABCA12, ABCA13, ABCA4, ABCA7, ABCB11, ABCB5, ABCC1, ABCC5, ABCC6, ABCC9, ABCG2, ABHD16A, ABHD17C, ABI3BP, ABLIM1, ABLIM3, ABO, ABRAXAS2, ABTB2, ACAD11, ACAN, ACBD6, ACKR1, ACO1, ACOT9, ACSF3, ACSM1, ACSS1, ACTG1, ACVR1, ADA2, ADAD1, ADAM10, ADAM12, ADAM22, ADAM23, ADAM28, ADAM32, ADAMTS12, ADAMTS16, ADAMTS17, ADAMTS18, ADAMTS6, ADAMTS9, ADAMTSL1, ADARB1, ADCY10, ADCY3, ADCY8, ADCY9, ADD2, ADGRD1, ADGRF1, ADGRF5, ADGRG6, ADGRL2, ADGRL3, ADPRS, ADRA1B, ADRA1D, AEBP1, AFAP1, AFF1, AFF3, AGBL1, AGBL3, AGPAT1, AGTR1, AGTR2, AHCYL2, AHI1, AHRR, AIF1, AIFM2, AIG1, AK5, AK9, AKAP1, AKAP12, AKAP13, AKAP7, AKAP9, AKNA, AKNAD1, AKR1C3, AKR1C8, ALCAM, ALDH1A2, ALDH1L1, ALDH2, ALDH9A1, ALG14, ALG6, ALK, ALKBH8, ALOX15, ALPK1, ALPL, ALX4, AMPH, ANGPT1, ANK1, ANK2, ANKLE1, ANKMY2, ANKRD12, ANKRD17, ANKRD22, ANKRD26, ANKRD44, ANKRD6, ANKS1A, ANKS1B, ANO2, ANO3, ANXA11, ANXA4, ANXA5, ANXA9, AOAH, AP1G1, AP1S3, APBB1IP, APCDD1, APEH, APLP2, APOBEC3H, APOBEC4, APOC1, APOM, AQR, ARAP2, ARB2A, ARC, ARG1, ARHGAP10, ARHGAP11B, ARHGAP15, ARHGAP20, ARHGAP24, ARHGAP26, ARHGAP31, ARHGAP42, ARHGEF10, ARHGEF3, ARID1B, ARID3A, ARK2C, ARL15, ARL8B, ARMC9, ARMH4, ARNT2, ARVCF, ASAP1, ASPA, ASTN1, ASTN2, ASXL3, ATCAY, ATE1, ATF7, ATG5, ATL1, ATM, ATP10A, ATP10B, ATP13A4, ATP6V0A4, ATP6V1B1, ATP6V1C2, ATP8A1, ATP8A2, ATP8B1, ATP9A, ATRNL1, ATXN2, ATXN2L, AUH, AUP1, AVEN, AVL9, AXIN1, BABAM1, BABAM2, BACH1, BACH2, BAG6, BAIAP2, BAIAP2L1, BANK1, BAZ1A, BAZ1B, BBOX1, BBS9, BCAP29, BCAR1, BCAS1, BCAS3, BCL11A, BCL2L11, BCO2, BDNF, BEAN1, BEND5, BEND7, BFSP2, BID, BIN1, BIN2, BLK, BLM, BLMH, BMAL1, BMAL2, BMP5, BMP6, BMPER, BMPR1A, BNC2, BORCS7, BORCS8, BPIFA1, BPIFA3, BPIFC, BRAP, BRD2, BRINP2, BRIP1, BSN, BTN2A1, BTN3A2, BTRC, C12orf56, C12orf75, C14orf132, C14orf39, C17orf78, C1QTNF7, C1orf159, C1orf174, C22orf31, C2CD2, C6orf15, C6orf47, C7, C8B, C8orf34, CA10, CAB39L, CABS1, CACNA1A, CACNA1C, CACNA1E, CACNA2D1, CACNA2D2, CACNA2D3, CACNA2D4, CACNB1, CACNB2, CACNB4, CADM2, CADM3, CADPS, CADPS2, CALCA, CALCR, CALD1, CALN1, CAMK1G, CAMK2B, CAMK4, CAMKK1, CAMSAP1, CAMSAP2, CAMTA1, CANX, CAPN14, CAPN2, CAPN7, CAPSL, CARD9, CARMIL1, CASP8, CASP8AP2, CASQ2, CAST, CASZ1, CATSPER3, CATSPERB, CAV2, CBX7, CCDC102A, CCDC148, CCDC170, CCDC3, CCDC33, CCDC38, CCDC62, CCDC69, CCDC81, CCDC91, CCM2, CCND1, CCND3, CCNY, CCR2, CCT2, CD160, CD163, CD163L1, CD226, CD247, CD276, CD2AP, CD44, CD53, CD55, CD6, CD80, CDC37, CDC42, CDC42BPA, CDC42BPG, CDC42SE1, CDCA7L, CDH12, CDH13, CDH15, CDH2, CDH23, CDH26, CDH4, CDH5, CDH6, CDH8, CDH9, CDK10, CDK12, CDK14, CDK5RAP1, CDK5RAP2, CDK6, CDK8, CDKAL1, CDKN1B, CDKN2A, CDKN2B, CDSN, CDYL, CEACAM20, CELA1, CELF2, CELSR1, CEMIP, CEMIP2, CENPP, CENPQ, CEP112, CEP152, CEP57L1, CEP89, CEP95, CES1, CES5A, CETP, CFAP43, CFAP44, CFAP47, CFAP58, CFAP65, CFAP69, CFAP77, CFB, CFH, CFHR3, CFTR, CHD6, CHEK2, CHMP4C, CHN1, CHN2, CHRM2, CHRNA1, CHRNA3, CHRNA5, CHRNG, CHST11, CHST15, CHST3, CILK1, CILP, CILP2, CISD1, CKAP5, CKM, CLCN6, CLDN10, CLDN14, CLDN2, CLEC12B, CLEC4M, CLINT1, CLPTM1L, CLSTN2, CLTCL1, CLU, CLVS1, CLYBL, CMIP, CMTM8, CMTR1, CNDP1, CNDP2, CNGB3, CNNM2, CNTN1, CNTN5, CNTNAP4, CNTNAP5, COA8, COG3, COG5, COL11A2, COL13A1, COL14A1, COL18A1, COL19A1, COL1A2, COL22A1, COL25A1, COL26A1, COL27A1, COL28A1, COL2A1, COL4A1, COL4A2, COL4A3, COL4A4, COL5A1, COL8A2, COL9A3, COLEC12, COLGALT1, COMMD1, COMMD10, CORIN, CORO7, COTL1, COX7B2, CPAMD8, CPB1, CPEB4, CPLX2, CPM, CPN2, CPNE4, CPNE7, CPQ, CPS1, CPT1A, CPVL, CR1, CREBL2, CRHR1, CRMP1, CRP, CRTC1, CRTC3, CRX, CRYAA, CRYL1, CSF1R, CSGALNACT1, CSMD1, CSMD2, CSMD3, CSNK2A1, CSRNP3, CSRP1, CST2, CSTA, CT83, CTDSPL, CTIF, CTLA4, CTNNA3, CTNNBL1, CTNND2, CTU2, CUBN, CUX1, CWH43, CXADR, CXCL12, CYP2C19, CYP2C8, CYP4F8, CYRIB, CYTH1, DAAM1, DAB1, DAB2, DACH1, DAGLA, DAP, DAPK1, DARS1, DBN1, DBNDD1, DBNL, DCAKD, DCBLD1, DCC, DCHS1, DCHS2, DCLK1, DCLK3, DCP1B, DCST1, DCSTAMP, DCT, DCUN1D5, DDR1, DDRGK1, DDX31, DEF8, DENND1B, DENND2A, DENND3, DENND4A, DEUP1, DGKH, DHODH, DHRS3, DHX16, DIDO1, DIO1, DIP2C, DKK2, DKK3, DLC1, DLG2, DMD, DMPK, DMRT1, DNAAF9, DNAH11, DNAH3, DNAH8, DNAH9, DNAJC16, DNAJC24, DNAJC6, DNASE2B, DNER, DNM3, DNMBP, DNMT3B, DNTTIP1, DOCK1, DOCK2, DOCK3, DOCK4, DOCK5, DOCK8, DOK6, DOT1L, DPF3, DPP10, DPP8, DPY30, DPYD, DPYSL2, DRD2, DRGX, DSCAM, DSCAML1, DSE, DSTYK, DTHD1, DTNB, DTWD2, DTX4, DUS4L, DUSP14, DUSP16, DUXA, DYM, DYNC2H1, DYSF, DZANK1, E2F1, EBF3, EBF4, ECI2, ECM2, EFCAB11, EFCAB14, EFCAB6, EFEMP1, EFHC2, EHMT1, EHMT2, EIF2AK1, EIF2S1, EIF3A, EIF3F, EIF3K, EIF3L, ELAVL4, ELF1, ELL, ELMO1, ELP1, EMC8, EML2, EML6, ENAH, ENPEP, ENPP3, EPHA5, EPHX1, EPO, EPSTI1, ERBB3, ERC2, ERCC4, ERG, ERGIC1, ERO1A, ERO1B, ERP44, ESPL1, ESR1, ESRRG, ETAA1, ETFB, ETS1, EVA1C, EXOC1, EXOC4, EXOSC2, EXT1, EYA2, EYA4, EYS, F13A1, F2, FA2H, FADS1, FAM110B, FAM124B, FAM135B, FAM13A, FAM149A, FAM184B, FAM217A, FAM227B, FAM234A, FAM3C, FAM78B, FANCA, FARP1, FARS2, FARSA, FAS, FASTKD2, FAT1, FAT3, FBLIM1, FBLN2, FBN2, FBXL17, FBXL20, FBXL22, FBXO11, FBXO15, FBXO21, FBXO38, FBXO42, FBXW11, FCER1A, FCGR2A, FDFT1, FECH, FEN1, FER, FERRY3, FGD5, FGD6, FGF10, FGF12, FGF13, FGF14, FGG, FGGY, FHIT, FHOD3, FKBP6, FKTN, FLACC1, FLNB, FLOT1, FLT1, FMN1, FMN2, FMNL2, FN1, FNBP1L, FNDC3B, FNDC8, FOCAD, FOLR1, FOS, FOXE1, FOXK1, FOXN3, FOXO3, FOXP2, FRA10AC1, FREM1, FREM2, FRMD3, FRMD4A, FRMD7, FRMPD2, FRMPD4, FRY, FSTL4, FTO, FUT2, FUT7, FXN, FXYD1, FXYD3, G6PD, GABBR1, GABBR2, GABRB1, GABRB3, GABRG3, GABRP, GADL1, GAL, GALNT10, GALNT14, GALNT17, GALNT18, GALNT5, GALNTL5, GALP, GAREM1, GARIN2, GATA3, GATAD2A, GATAD2B, GBE1, GCKR, GDF5, GEMIN7, GFAP, GFM1, GFOD1, GFRA1, GFRA3, GGT1, GIGYF1, GJB2, GLI2, GLIPR2, GLIS2, GLIS3, GLT1D1, GLT8D1, GLT8D2, GMDS, GNA12, GNA14, GNAO1, GNAS, GNG4, GNG7, GNL3, GNPTAB, GOLGA1, GOLGA3, GOLGA8H, GOLM1, GP6, GPALPP1, GPANK1, GPC6, GPLD1, GPM6A, GPR137C, GPR149, GPR158, GPR160, GPR183, GPR19, GPR35, GPR37, GPR65, GPR88, GRAMD1B, GRB10, GRB2, GREB1, GRIA4, GRID2, GRIK2, GRIN2A, GRIN2B, GRIN3A, GRIP1, GRK4, GRK5, GRK6, GRM1, GRM4, GRM5, GRM7, GRM8, GRXCR1, GSDMA, GSDMB, GSDME, GSG1, GSG1L, GSTA4, GSTM1, GTF2F1, GTF2H1, GTF2H4, GUCY1A1, HAO1, HAPLN1, HAUS1, HBA1, HBB, HBG1, HBZ, HDAC4, HDAC5, HDAC9, HECTD4, HECW1, HEPHL1, HFE, HHLA2, HIBCH, HIC2, HIF1AN, HIP1, HIVEP1, HIVEP3, HK2, HKDC1, HLA-B, HLA-C, HLA-DPA1, HLA-DPB1, HLA-DQA1, HLA-DQB2, HLA-DRA, HLTF, HMCN1, HNF1A, HNF1B, HNF4G, HORMAD2, HOXC4, HPR, HPSE, HPSE2, HS3ST3A1, HSD11B1, HSD17B12, HSD17B14, HSD17B8, HSDL2, HSPA14, HSPA1B, HSPA1L, HSPB8, HSPE1-MOB4, HTR1E, HTR7, HTT, HUNK, HYCC1, HYDIN, HYKK, ICA1, ICAM1, ICAM3, ICAM5, IFIT1B, IFNGR1, IFNL3, IFRD1, IGF2BP1, IGF2R, IGLL1, IGSF21, IL10, IL12B, IL12RB2, IL17F, IL17RA, IL17RD, IL17REL, IL18R1, IL1RAP, IL21R, IL26, IL27, IL2RB, IL33, IL33R, IL38, IL40, IL5RA, IL6R, IL7R, ILDR1, ILF2, ILF3, IMPG2, INAVA, INO80, INPP5A, INSIG2, INSR, INTS11, INTS13, INTS2, IP6K3, IPCEF1, IPO11, IPO8, IQSEC1, IRAG1, IRAG2, IRAK4, IREB2, IRF5, IRS1, ISG20, ISM1, ITFG1, ITGA4, ITGA8, ITGA9, ITGAX, ITGB8, ITIH3, ITIH5, ITPA, ITPK1, ITPKB, ITPR1, ITPR3, IZUMO1, JAKMIP1, JAKMIP3, JAML, JARID2, JAZF1, JMJD4, JPH1, JPH3, KANK1, KANSL1L, KAT2B, KAZN, KBTBD12, KCNAB1, KCNB1, KCND2, KCNG2, KCNH1, KCNIP4, KCNJ6, KCNK10, KCNK12, KCNK17, KCNK5, KCNMA1, KCNMB3, KCNN3, KCNQ1, KCNQ4, KCNQ5, KCNT2, KCNU1, KCTD10, KCTD16, KDM1A, KDM3A, KIAA0040, KIAA1217, KIAA1549L, KIAA1671, KIAA1958, KIF16B, KIF1B, KIF20B, KIF26B, KIF6, KIFC3, KIRREL1, KIRREL3, KIZ, KLF12, KLF5, KLHL22, KLHL32, KLHL33, KLHL7, KMT5C, KPNA5, KRT1, KRT33A, KRT73, KSR2, KYNU, L3MBTL4, LACTB2, LAMA3, LAMB1, LAMC2, LARGE1, LARGE2, LARP6, LARS2, LBX1, LCOR, LCT, LDB2, LDLRAD4, LEKR1, LEMD2, LEPROTL1, LGALS13, LGR4, LHFPL2, LHFPL3, LHFPL5, LHFPL6, LHX6, LILRB4, LIN7C, LINGO2, LIPC, LLGL1, LMTK1, LNX2, LOXHD1, LOXL1, LPAR1, LPIN2, LPP, LPXN, LRBA, LRIG1, LRMDA, LRP1, LRP2, LRP4, LRP5, LRRC18, LRRC2, LRRC31, LRRC34, LRRC7, LRRIQ4, LRRTM4, LSM11, LSM4, LST1, LTA, LTA4H, LTBP1, LTBP2, LTF, LUC7L, LUZP1, LY6D, LY6G5B, LY6G6C, LY6G6F, LY6K, LYN, LZTR1, LZTS2, MACF1, MAD1L1, MAGI1, MAGI2, MAGOH, MAK, MAML1, MAMLD1, MAN2B2, MAOA, MAP2K5, MAP3K19, MAP3K7, MAP3K8, MAPK10, MAPK4, MAPKAP1, MAPT, MARK3, MARK4, MAST3, MAST4, MATN2, MBP, MBTPS2, MC1R, MCAT, MCC, MCCC2, MCF2L, MCHR2, MCM3AP, MCPH1, MCTP1, MCTP2, MDGA2, ME2, MECOM, MED24, MED27, MEF2C, MEF2D, MEGF11, MEGF9, METTL24, METTL2A, MEX3C, MFHAS1, MGAT4C, MGAT5, MGAT5B, MGST2, MGST3, MIA3, MICB, MIIP, MIMS1, MINDY4, MIS18BP1, MITF, MKKS, MKX, MLF1, MLX, MMAB, MME, MMP17, MMP2, MMP20, MMP25, MMP26, MMS22L, MN1, MNAT1, MOB3B, MOB4, MOGAT1, MORC1, MPP4, MPPED2, MPRIP, MRAS, MRPL37, MRPL4, MRPL43, MRPL47, MRPL48, MS4A6A, MSH3, MSH5, MSRA, MSRB3, MTAP, MTCL1, MTDH, MTG1, MTHFD2L, MTHFS, MTMR3, MTURN, MTUS1, MTUS2, MTX1, MUC16, MUC21, MUCL3, MVB12B, MVK, MX2, MXI1, MXRA7, MYB, MYEF2, MYH14, MYH6, MYH7B, MYH9, MYLK, MYLK4, MYNN, MYO16, MYO18B, MYO19, MYO1D, MYO3B, MYO5B, MYOF, MYOM2, MYPN, MYRIP, MYT1, NAA25, NAA60, NAALADL2, NACA2, NACC2, NALCN, NALF1, NAP1L4, NAT8, NBEA, NCAM2, NCAPH2, NCOA6, NCOR2, NDC80, NDFIP1, NDST1, NDST4, NDUFA13, NDUFB6, NDUFB9, NDUFS4, NEDD4, NEDD4L, NEDD9, NEGR1, NELFE, NELL1, NELL2, NF1, NFASC, NFATC2, NFIB, NFIC, NFKB1, NFKBIL1, NFRKB, NHS, NIBAN1, NID1, NIN, NIPA1, NKAIN2, NKAIN3, NKX2-3, NLGN1, NLGN4X, NLRC4, NLRC5, NLRP1, NLRP11, NLRP13, NMT1, NOC3L, NOL4, NOS1, NOX4, NPAS2, NPLOC4, NPRL3, NR3C2, NR5A2, NRG1, NRG3, NRG4, NRIP1, NRP2, NRXN2, NSD1, NSRP1, NTM, NTMT1, NTN1, NTNG1, NTNG2, NTRK2, NTRK3, NUDCD1, NUDT17, NUDT8, NUP205, NUP210, NUP35, NUP37, NUP58, NUP62, NWD2, NXPE1, NXPE4, NXPH1, OARD1, OAS3, OBP2A, OCA2, OLA1, OLFM3, OLFML2B, ONECUT3, OPRM1, OPTN, OR10J1, OR12D3, OR2L13, OR51B2, OR51B5, OR51B6, OR51E2, OR51F1, OR51I1, OR52I2, OR8A1, OR9Q1, OSBP2, OSBPL10, OSBPL1A, OSBPL2, OSBPL3, OSBPL8, OSGIN1, OSMR, OSTM1, OTOG, OTOGL, OTUD3, P2RY12, P2RY2, P3H2, PAAF1, PACRG, PAG1, PALD1, PALM2AKAP2, PALS1, PAPSS1, PARD3, PARD3B, PARK7, PARP1, PARVA, PATJ, PAX5, PAX8, PAX9, PBX1, PBX2, PCCA, PCDH11X, PCDH7, PCDH9, PCIF1, PCM1, PCMTD1, PCNP, PCSK2, PCSK5, PCSK6, PDE1C, PDE3A, PDE4A, PDE4B, PDE4D, PDE6C, PDE6D, PDE7A, PDE7B, PDE8A, PDGFD, PDILT, PDSS1, PDXDC1, PDZRN3, PDZRN4, PEBP4, PELI2, PEPD, PEX14, PGBD1, PGLYRP3, PGR, PHACTR1, PHACTR3, PHEX, PHF2, PHF20, PHRF1, PIAS2, PIEZO2, PIGN, PIGU, PIK3CB, PIP5K1B, PITPNC1, PITRM1, PIWIL4, PKD2, PKD2L1, PKIA, PKNOX2, PLA2G3, PLA2G4A, PLA2G4C, PLA2G4F, PLA2G6, PLAGL1, PLB1, PLCE1, PLCG2, PLCL1, PLCL2, PLCXD3, PLD5, PLEKHD1, PLEKHG1, PLEKHM1, PLEKHM3, PLK3, PLOD1, PLPP3, PLPPR1, PLS1, PLS3, PLXDC2, PLXNA2, PLXNA4, PMEPA1, PNKD, PNO1, PNPLA3, POC1B, PODN, POLQ, POLR1D, POLR1H, POLR3C, POP4, POPDC1, POU2F1, POU2F3, POU5F1, PPA2, PPARA, PPARD, PPARGC1A, PPFIBP1, PPFIBP2, PPHLN1, PPM1H, PPP1R12B, PPP1R18, PPP2R2B, PPP6R3, PPT2, PRB2, PRCP, PRDM10, PRDM11, PRDM14, PRDM15, PRDM16, PREX1, PREX2, PRICKLE1, PRICKLE2, PRIM2, PRKAA1, PRKAG2, PRKAR2B, PRKCA, PRKCH, PRKCQ, PRKG1, PRKN, PRL, PRMT1, PRMT7, PRMT8, PROM1, PRPF18, PRR16, PRR5, PRR5L, PRRC2A, PRUNE1, PSAT1, PSCA, PSMA4, PSMB4, PSMD3, PSORS1C1, PSORS1C2, PTBP3, PTCH2, PTCHD1, PTGER3, PTGES, PTGIR, PTHLH, PTK7, PTPA, PTPDC1, PTPN11, PTPN14, PTPN2, PTPN21, PTPN9, PTPRC, PTPRD, PTPRG, PTPRJ, PTPRK, PTPRM, PTPRR, PTPRS, PTPRT, PUM1, PXDNL, PXK, PXMP4, PYGL, RAB10, RAB14, RAB20, RAB3C, RAB3GAP1, RAB40C, RAB5A, RAB6B, RABGAP1L, RAC2, RAD1, RAD51B, RALY, RAMP1, RANBP1, RANBP3L, RAPGEF1, RARRES1, RARS1, RASAL2, RASGEF1C, RASGRF1, RASGRF2, RASGRP3, RASL10B, RASSF5, RAVER1, RBFOX1, RBFOX2, RBL2, RBM11, RBM26, RBMS3, RBP1, RCAN2, RCL1, RCVRN, RDH5, RECQL, RELA, RELCH, RELN, REPS2, RFC2, RFTN1, RFX3, RGS14, RGS6, RHBDL1, RHD, RHPN2, RIC8B, RIIAD1, RIMS1, RIN3, RING1, RIPK4, RIT1, RIT2, RMDN2, RNF150, RNF181, RNF182, RNF212, RNF220, RNF43, RNF5, RNF7, RNLS, ROBO2, ROPN1, ROR1, ROR2, RORA, RORB, RPA3, RPE65, RPRD2, RPS11, RPS6KA2, RPS6KA5, RPTOR, RRBP1, RRM1, RSBN1, RSPH1, RSPH14, RSPH4A, RSPO2, RSRP1, RSU1, RTEL1, RTF2, RTP3, RUBCN, RUNDC3B, RUNX1T1, RUNX2, RWDD1, RXFP2, RYR3, S1PR2, SAFB2, SAMD12, SAMD14, SAMD4A, SAMD9, SAMD9L, SAMM50, SAR1A, SASH1, SATB1, SATB2, SAXO1, SBF1, SBF2, SCAND3, SCAPER, SCCPDH, SCD5, SCFD2, SCG3, SCGB1A1, SCHIP1, SCML4, SCN1A, SCN2B, SCN3A, SCN7A, SCN8A, SCNN1B, SCTR, SDK2, SEC13, SEMA3A, SEMA3C, SEMA3E, SEMA4G, SEMA5A, SEMA6B, SEMA7A, SERAC1, SERGEF, SERINC5, SERPINA1, SERPINB5, SETBP1, SF3B1, SFMBT1, SFSWAP, SFTA2, SFTPD, SGCD, SGCG, SGCZ, SGIP1, SGK1, SGMS1, SGPL1, SGSH, SGSM1, SH2B3, SH3BP5, SH3GL2, SH3RF1, SH3TC1, SHANK2, SHISA6, SHISA9, SHKBP1, SHQ1, SHROOM3, SIPA1L1, SIRPA, SIRT4, SIX6, SKAP1, SKIC2, SKIL, SLAIN2, SLC10A7, SLC12A8, SLC12A9, SLC13A1, SLC13A3, SLC14A1, SLC14A2, SLC15A1, SLC17A3, SLC17A8, SLC18A2, SLC19A3, SLC1A2, SLC1A3, SLC22A1, SLC22A12, SLC22A2, SLC22A3, SLC24A2, SLC24A3, SLC24A5, SLC25A37, SLC25A43, SLC26A3, SLC26A5, SLC26A9, SLC28A3, SLC29A3, SLC2A13, SLC2A9, SLC30A8, SLC34A1, SLC35D2, SLC35F1, SLC35F3, SLC35F4, SLC36A4, SLC38A7, SLC39A1, SLC39A10, SLC39A11, SLC39A8, SLC44A4, SLC45A2, SLC47A1, SLC5A11, SLC5A12, SLC67A1, SLC6A20, SLC6A5, SLC7A8, SLC7A9, SLC8A1, SLC8A3, SLC9A1, SLC9A4, SLC9A8, SLC9A9, SLCO1B1, SLCO5A1, SLF2, SLIT1, SLIT2, SLIT3, SLX4, SMAD1, SMAD3, SMAP2, SMARCA4, SMG6, SMIM8, SMOC1, SMOC2, SMTN, SMU1, SMURF2, SMYD2, SMYD3, SNAP47, SNCA, SND1, SNRNP48, SNRPC, SNRPD3, SNTA1, SNTB1, SNTG1, SNX13, SNX24, SNX27, SNX29, SNX9, SORBS1, SORBS2, SORCS1, SORCS3, SORL1, SOX17, SOX6, SP1, SP100, SP7, SPAG16, SPARCL1, SPAST, SPATA13, SPATA31E1, SPATA33, SPATA6L, SPATS2L, SPEF2, SPHKAP, SPIDR, SPINK8, SPIRE1, SPOCK3, SPON1, SPRED3, SPSB1, SPSB4, SPTA1, SPTBN1, SPTBN5, SRBD1, SRCIN1, SRD5A2, SRFBP1, SRGAP1, SRP72, SRPK1, SRRM4, ST18, ST6GALNAC3, ST8SIA6, STAMBPL1, STARD13, STARD3NL, STAT4, STAT5B, STIM1, STK10, STK11, STK24, STK26, STK3, STK31, STK32B, STK32C, STK36, STK38L, STK39, STK4, STK40, STMN2, STOX1, STOX2, STPG2, STXBP4, SUGCT, SULT1B1, SULT2B1, SUMF2, SUN5, SURF4, SUSD4, SUV39H2, SV2C, SVEP1, SVIL, SWAP70, SYCE3, SYK, SYNDIG1, SYNE1, SYNJ2BP, SYNPO, SYT1, SYT14, SYT17, SYT9, TAB2, TACC2, TACC3, TAF15, TAF1B, TAF4, TAFA2, TAP1, TAP2, TBC1D21, TBC1D22A, TBC1D26, TBC1D2B, TBC1D31, TBC1D5, TBC1D9, TBCA, TBCEL, TBCK, TBX10, TBX2, TCERG1, TCF19, TCF25, TCF3, TCF4, TCF7L1, TCF7L2, TCP11, TDO2, TECRL, TECTB, TEKTL1, TENM1, TENM2, TENM4, TERT, TESK2, TESMIN, TESPA1, TET2, TEX12, TEX36, TFAP2B, TFAP2D, TFB1M, TFDP2, TFF1, TFR2, TGFB1, TGFB2, TGFBR2, THADA, THBD, THPO, THSD4, THSD7A, TIAM1, TIAM2, TIMELESS, TIMM21, TIMM23, TIMP2, TIMP3, TIPARP, TJAP1, TJP2, TLE4, TLL1, TLN2, TLR1, TLR10, TM7SF2, TM9SF4, TMC1, TMC2, TMCO1, TMEM108, TMEM131L, TMEM132B, TMEM132C, TMEM132D, TMEM183A, TMEM213, TMEM233, TMEM254, TMEM258, TMEM39A, TMEM51, TMEM79, TMPO, TMPRSS15, TMPRSS4, TMPRSS6, TMTC2, TNFAIP3, TNFRSF11A, TNFRSF11B, TNFRSF13B, TNFRSF19, TNFSF15, TNIK, TNIP1, TNKS, TNNT2, TNNT3, TNPO3, TNR, TNRC6B, TNS1, TNXB, TOGARAM1, TOP3B, TOPAZ1, TOX2, TP63, TP73, TPTE2, TRAM2, TRAPPC9, TRDMT1, TRDN, TREM1, TRIM10, TRIM31, TRIM41, TRIM9, TRMT2A, TRMT9B, TRPM3, TRPM8, TRPS1, TRRAP, TSBP1, TSHR, TSPAN14, TSPAN15, TSPAN18, TSPAN9, TSPEAR, TSPYL5, TSSK6, TTC3, TTC7A, TTLL11, TUBD1, TUSC3, TXNRD2, TYK2, TYMP, TYRO3, UBA6, UBASH3B, UBE2D2, UBE2E2, UBE2J1, UBE2Q2, UBE2V1, UBE3C, UBE4B, UBLCP1, UBQLNL, UBR7, UBXN10, UBXN11, UBXN4, UCK2, UFSP1, UGGT2, UGT1A10, UGT3A2, ULK4, UMODL1, UNC13C, UNC5C, UNCX, UPB1, UQCC1, UQCC2, URI1, UROC1, USP3, USP40, USP43, USP53, USP8, UST, UTP25, UTRN, UTS2B, VANGL1, VASH2, VAT1L, VAX2, VDR, VEZT, VIT, VLDLR, VPS37A, VRK1, VSIG2, VSTM2A, VWA7, VWA8, WASL, WDFY4, WDPCP, WDR12, WDR33, WDR37, WDR72, WDR82, WHR1, WIPF1, WIPF2, WIPF3, WLS, WNK2, WNT16, WNT3, WNT3A, WNT4, WRN, WWC1, WWOX, WWP2, WWTR1, XIRP2, XKR4, XKR9, XPO7, XRN1, XYLT1, YEATS2, YES1, YJEFN3, YRDC, ZAN, ZBP1, ZBTB11, ZBTB20, ZBTB38, ZBTB46, ZBTB7C, ZC3H3, ZC3H7A, ZC3HAV1, ZDHHC19, ZDHHC2, ZDHHC6, ZFAT, ZFHX3, ZFP90, ZFP91, ZFPM2, ZFYVE28, ZGPAT, ZKSCAN3, ZMAT4, ZMIZ1, ZMYND11, ZNF112, ZNF165, ZNF207, ZNF229, ZNF276, ZNF282, ZNF300, ZNF311, ZNF318, ZNF366, ZNF385B, ZNF385D, ZNF395, ZNF423, ZNF468, ZNF488, ZNF516, ZNF521, ZNF555, ZNF607, ZNF608, ZNF697, ZNF71, ZNF784, ZNF81, ZNF827, ZNF83, ZNF831, ZRANB3, ZSCAN26, ZSWIM3, ZWINT
